Paper: PMC7508399
Source: Rummagene, which extracts columns of genes from supplementary tables. Genes are given as human symbols even where the study used another organism, and not in the table's order.

Column: pntd.0008601.s003.docx-0-Gene
Caption: in duplicate using the QuantiTect Reverse Transcription Kit (Qiagen) following the manufacturers’ protocol. Primers (**S1 Table**)  (DOCX)  Click here for additional data file
Genes (9): CD274, FOXP3, GLO1, HPRT1, IFNG, IL1B, NLRP3, TGFB1, TNF

Column: pntd.0008601.s005.docx-0-Gene_Symbol
Caption: IFNγ, IL1β, FOXP3, GLO1, TGFβ, CD274, NLRP3 and TNF with >3.0 fold higher expression (**S3 Table**)  Confirmation of eight upregulated genes in microarray data by qPCR.These genes were identified in the 2-way ANNOVA analysis with a p-value of ≤ 0.05 and FC of > 2.0. Relative quantification of gene expression levels was determined by normalising to the HPRT1 control using the comparative Ct method with the formula 2 -ΔΔCT and expressed as fold change. Duplicates of each cDNA sample from infested (OS, n = 4; CS, n = 4) and non-infested controls (C, n = 4) were maintained. Wpi = weeks post-infestation.(DOCX)  Click here for additional data file
Genes (6): FOXP3, IFNG, IL1B, NLRP3, TGFB1, TNF

Column: pntd.0008601.s004.docx-0-Gene
Caption: an array of immune and proinflammatory mediators over the time course of the infestation (**S2 Table**)  Differentially expressed genes in Crusted vs Ordinary scabies pigs upon infestation with S. scabiei.Genes that differed significantly in expression (either up or down regulated) levels upon mite infestation over the time course of 8 weeks. Gene expression was deduced by a 2- way ANOVA combined with a Fisher's Least Significant Difference (LSD) post-hoc test. These genes had a FDR corrected p-value ≤ 0.05 and fold change ≥ ± 2.0. The gene function was verified with online databases IPA, UniProt and GeneCards. The notable genes associated with signalling pathways and gene networks in the processes of immune, inflammatory and allergic responses are indicated.(DOCX)  Click here for additional data file
Genes (84): ALB, ARG1, ARG2, C1QA, C3, C4B, C6, C8G, CCL20, CCL4, CCL5, CCR7, CD1A, CD1B, CD1D, CD1E, CD3E, CD3G, CD4, CD40LG, CD5L, CD82, CD86, CD8A, CFD, CP, CRP, CSF3, CSF3R, CXCL2, CXCL6, DCT, FCGR2B, FOXP3, GZMB, HLA-A, HLA-DOB, HP, ICAM3, IFNA4, IFNG, IL12B, IL12RB1, IL12RB2, IL13, IL13RA2, IL15, IL17A, IL17F, IL17RB, IL19, IL1B, IL20, IL27, IL33, IL6R, JAK2, MYD88, NFKB2, OSM, RFX5, S100A11, S100A12, S100A16, S100A7, S100A8, S100A9, SAA1, SELPLG, STAT1, STAT2, STAT3, STAT4, STAT5A, STAT6, TF, TGFB1, TLR2, TLR3, TLR4, TLR5, TLR8, TLR9, TNF
